Paper: PMC11792723
Source: Rummagene, which extracts columns of genes from supplementary tables. Genes are given as human symbols even where the study used another organism, and not in the table's order.

Column: 10020_2025_Article_1103.nxml-Table_1-Gene
Genes (17): ACTB ATP2A2 ATP8B4 CACNA1C GAPDH MCU MT-ND1 MT-ND2 MVP NANOG NPPA NPPB RIPK1 RYR2 SOX2 TAB2 TEKT5
